Gene lists read by software from the paper's tables and supplementary files (Rummagene). Names were converted to human gene symbols, whatever the organism studied; row order is not kept.

Genes (5): KRT1, KRT3, KRT5, KRT7, KRT4
Column: peerj-02-585.pdf-0-Table_1; peerj-02-585.pdf-1-Table_2; peerj-02-585.pdf-3-SamplePhylogenetic_placement_by_pplacerSpoligotyping_Species_lineage_cladePosterior_probabilityLineageSpoligotype; peerj-02-585.pdf-6-SampleNo_readsNo_reads_spanningIS6110Comments_mapping_to_IS6110IS6110_insertion_siteinsertion_site_coordinates

Paper: PMC4179564
